Paper: PMC11671950
Gene lists read by software from the paper's tables and supplementary files (Rummagene). Names were converted to human gene symbols, whatever the organism studied; row order is not kept.

Column: jech-78-12-s002.xlsx-COPD_mRNA-Gene
Genes (43): AKT2, ASAH1, BCL2, BTK, CASP1, CEBPD, DDX51, F2RL1, FGD2, FOXP1, GLA, GLB1, GM2A, GNAQ, HEXB, IL16, LILRA5, MAPK1, ME2, OCIAD2, OFD1, PDGFC, PIGF, PIK3R1, PLCB1, PLCL2, RCAN1, RCAN3, RHOB, RHOH, RHOQ, RHOU, S1PR3, SDR39U1, SLFN13, SULF2, TCF7, TLR2, TLR8, TNFRSF1A, TNFSF13B, VNN2, ZAP70

Column: jech-78-12-s002.xlsx-Aortic_Aneurysm_mRNA-Gene
Genes (16): ATAD3B, CDK4, ENPP4, HMOX2, HYPK, IMPDH2, MED6, MIF, NOSIP, PHB1, RASSF3, RGS3, SLC25A24, SNRPC, SSU72, VPS72

Column: jech-78-12-s002.xlsx-Hypertension_mRNA-Gene
Genes (60): ABR, ACO2, ADM, ARF3, ARHGAP1, ASAH1, ATP6AP1, BCL2A1, BCL6, BLVRA, CCR7, CD40LG, CD58, CD63, CNP, COX5B, CREB1, DCTN2, DDX21, DPYD, FCGR2A, G3BP1, GALC, GK, GLUL, GNA15, GSTO1, GUK1, HSD17B10, IL7R, IMPDH1, ITGB2, ITPK1, JUND, LGALS3, LTBR, MAP3K5, MARCKS, MEF2C, MVP, MYD88, NCOA1, PDE7A, POP1, PPT1, RAE1, RHOG, RPGR, SECTM1, SERINC3, SERPING1, SLC25A3, SLC35B1, STAT1, TCIRG1, TNFRSF1B, TXN, VCAN, YWHAB, ZFP36

Column: jech-78-12-s002.xlsx-inflam1k_mRNA-Gene
Genes (736): ABL1, ACE, ACIN1, ACKR1, ADAM17, ADAM8, ADCY4, ADGRE5, ADORA3, ADRB2, AGER, AKAP5, AKR1C3, AKT1, AKT2, AKT3, ALCAM, ALOX12, ALOX15, ALOX5, ALOX5AP, ALS2, ANPEP, APAF1, ARAF, ARHGAP1, ATF1, ATF2, ATF4, B3GAT1, BAD, BAK1, BAX, BBC3, BCL10, BCL2, BCL2A1, BCL2L1, BCL2L11, BCL2L12, BCL2L13, BCL3, BCL6, BID, BIK, BIRC2, BIRC3, BLNK, BMP4, BMPR1A, BMPR2, BPI, BRAF, BTK, BTRC, C1QA, C1R, C1S, C2, C3AR1, C4BPA, C5, C5AR1, CABIN1, CAMK1D, CAMK4, CAPN1, CAPN10, CAPN2, CAPNS1, CARD11, CARD16, CARD6, CARD8, CARD9, CASP1, CASP10, CASP2, CASP3, CASP5, CASP6, CASP7, CASP8, CASP8AP2, CASP9, CAT, CAVIN2, CBL, CCL28, CCL4, CCL5, CCR1, CCR2, CCR3, CCR4, CCR5, CCR7, CCRL2, CD101, CD14, CD160, CD180, CD1C, CD1D, CD2, CD22, CD226, CD244, CD247, CD27, CD28, CD300A, CD33, CD36, CD37, CD38, CD3E, CD4, CD40, CD40LG, CD44, CD46, CD47, CD48, CD5, CD52, CD53, CD55, CD58, CD59, CD68, CD74, CD79A, CD79B, CD86, CD8A, CD8B, CD9, CD96, CD99, CDC37, CDKN1A, CDKN1B, CEACAM1, CEACAM3, CEACAM8, CEBPB, CFD, CFH, CFLAR, CFP, CHUK, CIITA, CISH, CITED2, CKLF, CPAMD8, CR1, CR2, CRADD, CREB1, CREBBP, CREM, CRK, CSF1, CSF1R, CSF2RB, CSF3R, CSK, CSNK2A1, CSNK2A2, CSNK2B, CST7, CTLA4, CTNNB1, CTNND1, CTSS, CTTN, CX3CR1, CXCL1, CXCL16, CXCL3, CXCL5, CXCL8, CXCR1, CXCR2, CXCR5, CXCR6, CYBB, CYCS, CYSLTR1, CYSLTR2, DAP, DAP3, DAPK1, DAPP1, DAXX, DDIT3, DFFA, DFFB, DPEP2, DPEP3, DPP4, DUSP1, DUSP2, DUSP6, ECSIT, EEF2K, EIF2AK2, EIF4E, ELANE, ELK1, ENAH, ENDOG, ENG, EP300, ESR1, ETS1, ETS2, EZR, F11R, FADD, FAF1, FAIM, FAS, FASLG, FCAR, FCER1A, FCER1G, FCER2, FCGR2A, FCGR2B, FCGR3A, FKBP4, FLT3LG, FOS, FOXO1, FOXO3, FOXP3, FPR2, FUT4, FYN, GAB1, GATA3, GGT1, GLCCI1, GMEB1, GMEB2, GPX2, GRAP2, GRB2, GRK2, GRK4, GZMA, GZMB, GZMH, GZMM, HDAC1, HDAC2, HINT1, HMGB1, HMGN1, HRAS, HRH2, HSP90AA1, HSP90AB1, HSP90B1, HSPB1, HSPD1, HTRA2, ICAM1, ICAM2, ICAM3, ICOS, IFI16, IFI30, IFIH1, IFNAR1, IFNAR2, IFNGR1, IFNGR2, IKBKB, IL10RA, IL10RB, IL12RB1, IL13RA1, IL15, IL15RA, IL16, IL17RA, IL18, IL18R1, IL18RAP, IL1B, IL1R1, IL1R2, IL1RAP, IL1RN, IL21R, IL27RA, IL2RA, IL2RB, IL2RG, IL32, IL33R, IL3RA, IL4R, IL5RA, IL6R, IL6ST, IL7R, ILF2, ILK, INPP5D, INPPL1, IRAK1, IRAK3, IRAK4, IRF1, IRF2, IRF3, IRF4, IRF5, IRF7, IRF8, IRF9, ITGA1, ITGA2B, ITGA3, ITGA4, ITGA5, ITGA6, ITGAE, ITGAL, ITGAM, ITGAV, ITGAX, ITGB1, ITGB2, ITGB3, ITGB7, ITK, JAK1, JAK2, JAK3, JAM3, JUN, JUND, KIR2DS4, KLRB1, KLRC1, KLRC2, KLRD1, KPNA1, KRAS, KSR1, LAG3, LAIR1, LAT, LCK, LCP2, LILRA1, LILRA2, LILRA4, LILRA5, LILRA6, LILRB1, LILRB2, LILRB3, LILRB4, LIMS1, LMNA, LRRC23, LTA, LTA4H, LTBR, LY96, LYN, MADD, MAL, MALT1, MAP2K1, MAP2K2, MAP2K3, MAP2K4, MAP2K6, MAP2K7, MAP3K1, MAP3K14, MAP3K3, MAP3K5, MAP3K6, MAP3K7, MAP3K8, MAP4K1, MAPK1, MAPK11, MAPK13, MAPK14, MAPK3, MAPK8, MAPK9, MAPKAPK2, MAPKAPK3, MAPKAPK5, MARCO, MAVS, MAX, MCL1, MDM2, MED1, MED14, MEF2A, MEF2C, MEF2D, MEFV, MGST2, MGST3, MICA, MICB, MIF, MKNK1, MMP14, MMP9, MS4A1, MS4A2, MTOR, MYC, MYD88, MYDGF, MYH10, MYH9, MYL6, MYLK3, NAMPT, NCAM1, NCF2, NCOA1, NCOA2, NCR1, NCR3, NFAT5, NFATC1, NFATC2, NFATC3, NFIL3, NFKB1, NFKB2, NFKBIA, NFKBIB, NFKBIE, NFRKB, NFX1, NLRC4, NLRP1, NLRP12, NLRP2, NLRP3, NMI, NOD1, NOD2, NR3C1, NR4A2, NRAS, NRIP1, NT5E, OAS1, OAS2, OSM, PAG1, PAK1, PARP1, PAX5, PDE1B, PDE2A, PDE3B, PDE4A, PDE4B, PDE4D, PDGFRA, PDGFRB, PDPK1, PECAM1, PGLYRP1, PIAS1, PIAS2, PIAS3, PIAS4, PIK3AP1, PIK3CA, PIK3CB, PIK3CD, PIK3R1, PIK3R3, PIK3R5, PILRB, PLA2G4A, PLAUR, PLCB1, PLCB2, PLCB3, PLCG1, PPARA, PPBP, PPM1A, PPP1CA, PPP1CB, PPP1CC, PPP1R7, PPP2CA, PPP2CB, PPP2R1A, PPP2R1B, PPP2R2B, PPP3CA, PPP3CB, PPP3CC, PPP3R1, PRDX1, PRDX2, PRDX4, PRF1, PRKACA, PRKACB, PRKAR1A, PRKAR2A, PRKAR2B, PRKCA, PRKCB, PRKCD, PRKCE, PRKCQ, PRKCZ, PRKRA, PSMA1, PSMB5, PSMB9, PSME1, PSME2, PTAFR, PTEN, PTGDR, PTGDR2, PTGDS, PTGER2, PTGER4, PTGES, PTGES2, PTGES3, PTGFR, PTGIR, PTGS1, PTGS2, PTK2, PTK2B, PTPN1, PTPN11, PTPN12, PTPN13, PTPN2, PTPN22, PTPN6, PTPN7, PTPRC, PTPRJ, PTPRK, PXN, PYCARD, RAC1, RAC2, RAF1, RAP1A, RAP1GAP, RAPGEF1, RASA1, RASGRP1, RASSF5, REL, RELA, RELB, RFX1, RFXANK, RHEB, RHOA, RHOH, RIGI, RIPK1, RIPK2, RIPK3, ROCK1, ROCK2, RPS6KA1, RPS6KA4, RPS6KA5, RPS6KB1, RPS6KB2, S100A12, S100A8, S100A9, SARM1, SCARF1, SECTM1, SELL, SELP, SELPLG, SEMA4D, SERPINA1, SERPINF2, SERPING1, SGK1, SH2D1A, SH2D1B, SH3BP2, SHC1, SIGLEC1, SIGLEC10, SIGLEC5, SIGLEC7, SIPA1, SIRPA, SIRPB1, SIRPG, SLA2, SLAMF1, SLAMF6, SLAMF7, SLC3A2, SLC7A5, SOCS1, SOCS2, SOCS3, SOCS4, SOCS5, SOCS6, SOD1, SOD2, SOS1, SOS2, SPN, SPTAN1, SRC, STAT1, STAT2, STAT3, STAT4, STAT5A, STAT5B, STAT6, SYK, SYNGAP1, TAB1, TAB2, TANK, TAP1, TAP2, TAPBP, TBK1, TBX21, TBXA2R, TBXAS1, TCF7, TCIRG1, TDP2, TEC, TFEB, TGFA, TGFB1, TGFBR1, TGFBR2, TGIF1, TGIF2, THEM4, TICAM1, TIRAP, TLN1, TLN2, TLR1, TLR10, TLR2, TLR3, TLR4, TLR5, TLR6, TLR7, TLR8, TNF, TNFAIP3, TNFAIP6, TNFRSF10A, TNFRSF10B, TNFRSF10C, TNFRSF10D, TNFRSF12A, TNFRSF13B, TNFRSF13C, TNFRSF14, TNFRSF1A, TNFRSF1B, TNFRSF25, TNFRSF4, TNFRSF9, TNFSF10, TNFSF12, TNFSF13B, TNFSF14, TNFSF4, TNFSF8, TNIP1, TOLLIP, TP53, TRADD, TRAF1, TRAF2, TRAF3, TRAF5, TRAF6, TREM1, TSC1, TSC2, TXK, TXLNA, TYK2, TYROBP, UBE2N, VASP, VAV1, VCL, VEGFA, XBP1, YWHAB, YWHAG, YWHAH, YWHAQ, YWHAZ, ZAP70, ZEB1

Column: jech-78-12-s002.xlsx-CVD_mRNA-Gene
Genes (42): ABHD2, ABO, ADTRP, ANKS1A, ATP2B1, BCAS3, CNNM2, FES, FLT1, FURIN, GGCX, HDAC9, IL6R, LDLR, LIPA, MFGE8, MIA3, MRAS, NOA1, NT5C2, PDGFD, PEMT, PHACTR1, PLPP3, PMAIP1, RAI1, REST, SH2B3, SLC22A4, SLC22A5, SMAD3, SMG6, SORT1, SWAP70, TRIB1, UBE2Z, VAMP5, VAMP8, WDR12, ZC3HC1, ZEB2, ZPR1

Column: jech-78-12-s002.xlsx-Colorectal_mRNA-Gene
Genes (155): AARS2, ABCB1, ABL1, ACVR1B, AKAP9, AKT1, ANKRD12, APAF1, APC, AR, ARHGAP32, ARHGAP35, ARHGEF6, ARID1A, ARID2, ARID5B, ASPM, ASXL1, ATM, ATR, ATRX, AXIN2, B2M, BARD1, BCLAF1, BCOR, BLM, BLTP1, BLTP3B, BRAF, BRCA1, BRCA2, CAD, CASP8, CDC73, CDK12, CFH, CHD4, CHD8, CHEK2, CIC, CLIP1, CLTC, COL18A1, CRTC1, CSDE1, CTCF, CTNNB1, CTNND1, CUL1, CYLD, DHX9, DICER1, DNMT3A, DOCK2, EP300, ERCC2, ESR1, FANCA, FBXO11, FBXW7, FES, FGFR2, FN1, GATA3, GNAS, GOLGA5, GPHN, HGF, HUWE1, ITGA6, JAK2, KALRN, KDM5C, LCP1, LEPR, LRRK2, LZTR1, MAP2K4, MAP3K1, MAP3K3, MAP3K4, MAST2, MATK, MDC1, MED12, MED13, MTOR, MYB, MYH9, NCOA3, NCOA4, NCOR1, NCOR2, NEB, NF1, NIN, NLRP3, NOTCH1, NR4A2, NSD1, NUMA1, NUP214, NUP93, NUP98, PABPC1, PBRM1, PCM1, PDGFRA, PIK3CG, PIK3R1, PLCG1, PLEC, PPP2R1A, PRKCD, PRPF8, PTEN, PTPN11, RAD21, RANBP2, RASA1, RB1, RBMX, RNF213, RNF43, RPGR, RPL22, RXRA, SETD2, SF3B1, SIN3A, SMARCA4, SMC1A, SMC3, SOS1, SPEN, STAT3, SYNE1, TAF1, TCF12, TCF7, TET2, TGFBR2, TJP2, TP53, TP53BP1, TPR, TRIO, TRIP11, WRN, ZFHX3, ZFP36L2, ZMYM2, ZNF814, ZNF91

Column: jech-78-12-s002.xlsx-Rheumatoid_Arthritis_mRNA-Gene
Genes (26): ARHGDIB, ARPC3, ARPC5, B2M, BMP4, CCR1, CHI3L1, CSF3R, CSTF2, HIF1A, IFI30, LCP1, LMAN1, LRP8, LTBP1, METTL1, OAZ1, POR, PTGES, PTPRA, S100A10, SNTA1, SNX2, TGFBR2, TNNI2, ZNF74

Column: jech-78-12-s002.xlsx-aging_mRNA-Gene
Genes (1297): ABCA6, ABCB1, ABCC3, ABCE1, ABCF1, ABCF2, ABHD3, ABHD5, ABI3, ABLIM1, ABR, ABTB3, ACAA2, ACADM, ACADVL, ACOT9, ACSL1, ACTA2, ACTN4, ACVR2A, ADAM17, ADAMTSL4, ADAP2, ADAR, ADCY9, ADHFE1, ADK, ADPRM, ADRB2, ADSL, AFF3, AFG3L2, AGAP1, AGFG1, AGMAT, AGPAT2, AGPAT3, AGPAT4, AGPAT5, AHCY, AHNAK, AHSA1, AIRIM, AK5, AKAP13, AKAP7, AKIRIN2, AKR1B1, AKR1C3, AKTIP, ALG13, ALG8, ALKBH2, ALOX5AP, ANAPC1, ANAPC16, ANG, ANKRD13A, ANKRD22, ANKRD46, ANKS1A, ANP32B, ANTXR2, ANXA1, ANXA2, ANXA2R, ANXA4, ANXA5, AOAH, APBA2, APEX1, APH1B, APLP2, APMAP, APOBEC3C, APOBEC3G, APRT, ARF3, ARG1, ARHGAP15, ARHGAP19, ARHGAP24, ARHGAP26, ARHGAP32, ARHGEF40, ARMCX2, ARRB1, ARSG, ASCL2, ASGR2, ATAD1, ATF7IP2, ATG7, ATIC, ATL3, ATM, ATOSB, ATP1B3, ATP2B4, ATP6V0E2, ATXN1, AUTS2, AXIN2, B3GAT1, B4GALT5, BACH2, BAG3, BANK1, BATF, BCAS4, BCCIP, BCKDHB, BCL11A, BCL11B, BCL6, BCL9, BCS1L, BEX2, BHLHE40, BIN1, BIVM, BLK, BLMH, BLOC1S1, BMS1, BMX, BNC2, BNIP3, BOD1, BPI, BRIX1, BTLA, BTN3A1, BYSL, BZW2, C12orf57, C12orf75, C1QBP, C1QTNF6, C1orf162, C1orf21, C1orf216, C3AR1, C3orf62, CACNA2D2, CACYBP, CALCOCO1, CAMK4, CAPN2, CAPNS1, CAST, CBLL1, CBY1, CCDC170, CCDC34, CCDC50, CCDC57, CCL5, CCNB1IP1, CCNC, CCR2, CCR7, CCT2, CCT3, CCT4, CCT6A, CCT7, CCT8, CD151, CD163, CD19, CD22, CD244, CD248, CD27, CD28, CD300C, CD37, CD3D, CD3E, CD5, CD58, CD63, CD7, CD72, CD79A, CD79B, CD84, CD86, CD8B, CD96, CDC14B, CDC16, CDC42EP4, CDCA7L, CDK14, CDK4, CDK6, CDKN1A, CDKN1C, CEBPA, CEP135, CEP41, CEPT1, CERS6, CFAP68, CFH, CFLAR, CHCHD10, CHI3L2, CHMP7, CHORDC1, CIAPIN1, CKAP4, CLDND2, CLEC2D, CLEC4E, CLIC1, CLNS1A, CLPP, CLSTN3, CMKLR1, CMSS1, CMTM3, CMTM8, CNOT7, COBLL1, COLQ, CPEB3, CPM, CPNE8, CPQ, CPT1A, CR2, CREB3L2, CRELD1, CRIP1, CRISPLD2, CRLF3, CSF1R, CSNK2A2, CSRP1, CST7, CSTF3, CTNNA1, CTPS1, CTPS2, CTSC, CTSD, CTSG, CTSW, CUTA, CX3CR1, CXCL16, CXCR5, CXCR6, CXXC5, CYB561, CYB5A, CYBB, CYCS, CYFIP1, CYP1B1, CYSTM1, DAAM2, DAP3, DBP, DCAF4, DCK, DCXR, DDX1, DDX10, DDX18, DDX21, DDX31, DDX55, DEDD, DEFA4, DENND1A, DENND2D, DENR, DGKA, DGKG, DHPS, DHRS9, DHX15, DIAPH1, DIMT1, DKC1, DLGAP4, DMXL2, DNAJA3, DNASE1L3, DNMT1, DNMT3A, DOCK10, DOK2, DOLPP1, DPH2, DPH5, DPP4, DPYSL2, DRAXIN, DRC9, DSC1, DSC2, DUSP18, DUSP3, DUSP5, DYNLT1, DYRK2, DYSF, DZIP3, E2F2, E2F5, EBAG9, EBF1, EBP, EBPL, EDARADD, EEF1B2, EEF2, EEIG1, EFHD2, EHD4, EI24, EIF2A, EIF2AK3, EIF2D, EIF2S3, EIF3D, EIF3E, EIF3G, EIF3H, EIF3M, EIF4A2, EIF4A3, EIF4B, EIF4EBP2, EIF4G3, ELF4, ELOVL6, ELP2, EML4, EMP1, EMP3, ENDOD1, ENOSF1, ENPP4, ENTPD1, EOMES, EPB41L4A, EPG5, EPHA1, EPHA4, EPHX2, EPM2A, ERBB2, ERCC6L2, ERGIC1, ERGIC3, ESYT1, ETFDH, ETS1, ETV6, EVL, EWSR1, EXOSC2, EXOSC5, EXOSC8, F13A1, F2R, F5, FAM117B, FAM13A, FAM220A, FAM43A, FAM50B, FAM53B, FANCA, FAR2, FARSB, FASLG, FASTKD4, FBL, FBXL5, FBXO6, FCGBP, FCGR1A, FCGR2B, FCRL6, FCRLA, FEZ1, FGF9, FGFBP2, FGL2, FGR, FHOD1, FKBP11, FKBP4, FLNB, FLT3LG, FLVCR2, FOXJ3, FOXO1, FRMD3, FUCA2, FUT8, FXR1, GAB3, GABARAPL1, GAL3ST4, GALC, GALNT10, GAMT, GAR1, GART, GAS7, GBA1, GBP1, GBP5, GCNT1, GDE1, GDPD5, GEMIN4, GFI1, GIMAP5, GIMAP7, GK5, GLA, GLIPR2, GLMN, GNG2, GNG7, GNGT2, GNL3, GNLY, GNPTAB, GNS, GOLGA3, GOLM1, GORASP2, GP6, GPATCH4, GPR137B, GPR18, GPR68, GPX1, GPX7, GRAP, GRB10, GRPEL2, GRWD1, GSPT2, GSTO1, GTF3A, GTPBP3, GTPBP4, GUSB, GYG1, GYPE, GZMA, GZMB, GZMH, HADH, HAPLN3, HAVCR2, HDAC1, HDAC2, HEMK2, HERPUD2, HIC2, HIVEP2, HK3, HLA-DOB, HLTF, HMGB2, HMGN1, HMOX1, HNMT, HNRNPA0, HNRNPD, HNRNPH1, HNRNPH3, HNRNPM, HOOK1, HSD17B8, HSF2, HSP90AB1, HSP90B1, HSPA6, HSPA8, HSPA9, HSPD1, HSPE1, HSPH1, HVCN1, HYCC2, ICAM4, ICOS, ID2, ID3, IDH1, IDS, IFI30, IFIT3, IFT38, IFT74, IGFBP7, IGIP, IL10RA, IL10RB, IL12RB1, IL15, IL18BP, IL1R2, IL27RA, IL7R, ILF2, ILK, IMP3, IMPDH2, INPP5D, INPPL1, IPCEF1, IPO11, IPO4, IRAK3, IRF1, IRF8, IRF9, ITFG2, ITGA2B, ITGA6, ITGAL, ITGAM, ITGB1, ITK, ITM2A, ITM2C, ITPKB, ITPRIP, JAKMIP1, KANSL2, KAT2A, KCNG1, KDM1A, KDSR, KIAA0319L, KIAA0586, KIF13B, KIF1B, KIF5C, KLF10, KLF11, KLF12, KLF4, KLF6, KLHL3, KLHL34, KLHL6, KLRB1, KLRD1, KLRF1, KRI1, KYNU, LAGE3, LAIR2, LAPTM4B, LARP1B, LARP4, LARS2, LAT, LBH, LCK, LCLAT1, LCMT2, LDHB, LDLRAP1, LEF1, LEO1, LEPROTL1, LGALS1, LGALS3BP, LGALSL, LGR6, LHFPL2, LIG1, LILRA5, LILRB1, LMNA, LPAR6, LPCAT1, LPGAT1, LPP, LRPPRC, LRRC8C, LRRFIP2, LRRN3, LSM2, LSM4, LSM5, LTA, LTB, LTBP3, LTV1, LUC7L, LUC7L3, LY9, LYRM4, MAD2L2, MAF, MAFB, MAGED1, MAGEE1, MAK16, MAL, MAML2, MAN1C1, MAP3K3, MAP3K4, MAP3K5, MAPK1, MAPK14, MAPKAPK3, MARCO, MATN2, MBOAT1, MBTPS1, MCCC1, MCOLN2, MEGF9, METAP2, METRNL, METTL1, METTL25, MFGE8, MFN2, MFNG, MGAM, MGLL, MGST3, MIF, MIS12, MMP9, MOAP1, MORC2, MPHOSPH10, MPHOSPH9, MPO, MR1, MRI1, MRPL24, MRPL3, MRPL35, MRPL45, MRPS18B, MRPS26, MRPS27, MRPS31, MRPS33, MRPS9, MRTO4, MS4A1, MS4A4A, MS4A6A, MSH2, MSH6, MT1E, MTA3, MTHFD1L, MTR, MTRF1, MTSS1, MTUS1, MVP, MXRA7, MYC, MYD88, MYL6, MYOF, MZB1, MZF1, NAA16, NAA25, NACA, NACC2, NAGA, NAP1L1, NARS2, NAT10, NBEA, NBEAL2, NCAM1, NCBP2, NCEH1, NCR1, NDFIP1, NDST1, NEDD9, NELL2, NET1, NFKB1, NGDN, NGLY1, NIN, NIPAL3, NKG7, NKRF, NLRC5, NLRP12, NLRP3, NME1, NME8, NMT2, NMUR1, NOA1, NOB1, NOC3L, NOD2, NOG, NOL11, NOL6, NOL8, NOLC1, NONO, NOP2, NOP56, NOP58, NOSIP, NPAT, NPC1, NPC2, NPM3, NREP, NRG1, NRIP1, NSG1, NSMCE1, NSUN2, NSUN5, NSUN6, NT5E, NUCB2, NUCLEOLIN, NUDT9, NUP107, NUP160, NUP62, NUP88, NXT1, OAS1, OASL, OBSCN, OCIAD1, OCIAD2, OGDH, OPN3, ORC5, ORM1, OSBPL10, OSBPL5, OXCT1, OXNAD1, P2RX1, P2RX5, P2RX7, P2RY10, PADI4, PAFAH1B3, PAG1, PAICS, PAK1IP1, PALLD, PAM, PAPSS2, PAQR4, PAQR8, PARM1, PARP1, PARP14, PARP3, PARP8, PARP9, PASK, PCBD1, PCED1B, PCSK5, PDCD2L, PDCD4, PDCL3, PDE3B, PDE7A, PDE9A, PDGFD, PDGFRB, PDIA5, PDK4, PDZD4, PDZK1IP1, PEBP1, PFAS, PFKFB2, PFKFB4, PGD, PGRMC2, PHC2, PHF14, PHGDH, PHTF1, PIGN, PIGP, PIK3C2B, PIK3CG, PIK3IP1, PITPNC1, PJA1, PKIA, PLAC8, PLAG1, PLAUR, PLBD1, PLCB2, PLCG1, PLEK, PLEKHB1, PLEKHF1, PLIN2, PLOD1, PLOD3, PLXDC2, PMEPA1, PNN, PNOC, PNPLA6, PNPO, POLE3, POLG2, POLR1C, POLR1E, POLR3H, POLRMT, POU2AF1, PPA1, PPAN, PPAT, PPIL1, PPIL3, PPP1R3E, PPP2R2B, PPP2R5C, PPRC1, PPWD1, PRDM1, PRDM8, PRF1, PRIM1, PRKACB, PRKCA, PRKRA, PRMT1, PRMT3, PRMT6, PRPF19, PRPSAP2, PRR5L, PRRG4, PRSS23, PSAT1, PSIP1, PSMB9, PTGDR, PTGDS, PTGER2, PTK2B, PTP4A2, PTPN13, PTPN7, PTPRK, PTTG1, PUS1, PUS7, PYHIN1, QPCT, QSOX1, QSOX2, QTRT1, RAB11FIP5, RAB24, RAB27A, RAB31, RAB37, RABGGTB, RALA, RALGDS, RAP1GAP2, RAP2A, RAPGEF6, RASGRP1, RASGRP2, RASGRP3, RASSF1, RASSF4, RBFA, RBL2, RBM14, RBM17, RBM26, RBPJ, RCAN3, RCL1, RCN2, RDH14, REPS2, RGCC, RHOC, RIMOC1, RIOK1, RIOK2, RIPK2, RIPK3, RNASE2, RNF144A, RNMT, ROPN1L, RPAIN, RPAP2, RPF2, RPL11, RPL13, RPL18, RPL19, RPL22, RPL27A, RPL28, RPL30, RPL35, RPL36, RPL4, RPL5, RPL8, RPLP0, RPP40, RPS13, RPS14, RPS16, RPS18, RPS2, RPS20, RPS23, RPS29, RPS4X, RPS6, RPS6KA1, RPS6KB1, RPSA, RPUSD2, RPUSD4, RRAS, RRP15, RRP1B, RRS1, RSL1D1, RUNX3, RUVBL1, S100A10, S100A12, S100A8, S1PR5, SAAL1, SAE1, SALL2, SAMD9L, SATB1, SCD, SCIMP, SCML1, SEH1L, SEL1L3, SEPHS1, SERBP1, SERINC5, SERPINB1, SERPINB6, SERPINB8, SERPINE2, SERPINF1, SERTAD2, SESN1, SESTD1, SET, SETBP1, SFXN2, SFXN4, SGPL1, SH2D1B, SH2D2A, SH2D3A, SH3BGRL3, SH3BP2, SH3BP5L, SH3PXD2A, SH3YL1, SHMT2, SIAH2, SIRPG, SLAIN1, SLAMF6, SLAMF7, SLC16A10, SLC20A1, SLC22A15, SLC22A4, SLC25A20, SLC26A6, SLC26A8, SLC27A3, SLC31A1, SLC31A2, SLC38A1, SLC38A11, SLC39A1, SLC4A4, SLC75A1, SLC7A6, SLC7A7, SLC9A9, SLCO3A1, SLCO4C1, SLFN11, SLFN13, SLITRK4, SMAD7, SMARCAD1, SMARCC1, SMARCD3, SNRPF, SNRPN, SNTB2, SNX11, SORCS3, SORT1, SOX13, SPECC1L, SPIB, SPOCK2, SPON1, SPON2, SPPL2A, SPRY1, SPTBN1, SRBD1, SREBF1, SRFBP1, SRM, SRPK1, SRPRB, SRRM1, SRSF1, SRSF5, SRSF6, SSBP4, SSH1, ST13, ST6GAL1, ST6GALNAC6, STARD3NL, STAT1, STAT2, STAT3, STIP1, STMN1, STOM, STRBP, STX11, STX6, SUMF2, SUPT3H, SURF6, SUSD1, SUSD3, SYNE2, SYPL1, SYT11, TADA3, TAF4, TAGAP, TAGLN, TAP1, TARBP1, TASP1, TBC1D2, TBC1D4, TBCB, TBXAS1, TC2N, TCEA2, TCEA3, TCERG1, TCF3, TCF4, TCF7, TCIRG1, TCL1A, TCN1, TCN2, TCTA, TCTN1, TCTN3, TDP1, TESPA1, TEX10, TFAM, TGDS, TGFBR2, TGFBR3, THAP11, THBS1, THEM6, THNSL1, THOC1, TIGD7, TIGIT, TIMM21, TIMM9, TIMP1, TIPARP, TK2, TLE2, TLN1, TLR10, TMBIM1, TMEM123, TMEM156, TMEM204, TMEM209, TMEM230, TMEM42, TMEM8B, TMEM97, TMTC1, TMX4, TNF, TNFAIP6, TNFAIP8, TNFRSF13B, TNFRSF1B, TNFRSF25, TNFSF13B, TNIP3, TOMM20, TOP1MT, TOP2B, TOX, TP53I11, TP53I3, TPM2, TPP2, TPST1, TPT1, TRA2B, TRAF3IP2, TRAF5, TRAFD1, TRAP1, TRAPPC6A, TRAT1, TRIB1, TRIB2, TRIM21, TRIM28, TRIM38, TRIM44, TRIM69, TRMT112, TRMT13, TRMT5, TSEN2, TSGA10, TSHZ2, TSPAN13, TSPAN17, TSPAN2, TSPAN3, TSPO, TSPYL2, TSR1, TTC16, TTC27, TTC3, TTC38, TTC39B, TTLL3, TTYH3, TUT1, TXK, TYSND1, U2AF1L4, UBA52, UBAC1, UBAP2, UBASH3A, UBE2D2, UBE2F, UBE2G2, UBIAD1, UBR2, UBTF, UBXN1, UFM1, UPP1, URI1, USF1, USP11, USP13, USP3, USP4, USP44, USP47, UTP14A, UXT, VAMP3, VAMP5, VAV3, VCAN, VCL, VEGFB, VIM, VIPR1, VNN1, VOPP1, VPREB3, VPS33A, VPS51, VRK1, WBP1L, WDFY2, WDR1, WDR12, WDR4, WDR59, WDR74, WDR75, WDR89, WIPI1, WRN, XPO4, YIPF1, YPEL1, YTHDC1, YTHDF1, ZBED5, ZBP1, ZBTB25, ZCCHC7, ZDHHC9, ZEB1, ZEB2, ZFAND1, ZMYND19, ZNF10, ZNF101, ZNF121, ZNF135, ZNF146, ZNF154, ZNF175, ZNF189, ZNF22, ZNF234, ZNF260, ZNF302, ZNF329, ZNF337, ZNF385A, ZNF428, ZNF439, ZNF470, ZNF480, ZNF529, ZNF544, ZNF548, ZNF550, ZNF567, ZNF573, ZNF581, ZNF671, ZNF683, ZNF706, ZNF721, ZNF800, ZNF827, ZNF830, ZNHIT6, ZRANB2, ZSCAN18, ZZZ3

Column: jech-78-12-s002.xlsx-Asthma_mRNA-Gene
Genes (66): ACVR2B, ALG3, ARCN1, BLOC1S5, BMPR1A, CADPS, CFH, CRLF3, CYP19A1, DEXI, ECT2, EEF1E1, EFCAB11, ELAC2, ESR1, FBL, FZD5, GULP1, IKZF4, KDM5B, MAP9, MARK2, MOB3B, MRPS34, MTIF2, MYO15B, NAPG, NME6, NUCKS1, OGG1, PCDH7, PDPR, PPP1R16A, PURA, RAB39B, RAB4B, RBMS3, RNF157, RPL23A, RPS27, RPS6KA5, RPTOR, RRP15, RUNX2, RWDD4, SERGEF, SEZ6, SIAE, SIGIRR, SKIL, SNAPC4, SNTA1, SPAG16, SPIN1, SPTA1, SRSF6, SUFU, TENM3, TGM2, TMEM186, TMEM213, TPT1, VTA1, ZDHHC13, ZMYM6, ZNF562

Column: jech-78-12-s002.xlsx-Lupus_mRNA-Gene
Genes (131): ACSL1, ACVR1B, ADAM9, ADARB1, AGFG1, AHR, AMOT, ANPEP, AQP9, ATXN10, B3GAT3, B4GALT1, BDH1, CA4, CD1C, CD69, CEP68, CGGBP1, CHD1, COL6A2, COLQ, COPS2, CR1, CREB5, CRIM1, DDIT3, DDX3X, DENND3, DNASE1L3, DOCK4, DSC2, EEIG1, EIF2AK2, EREG, ETS2, F5, FAS, FCAR, FCGR2A, FEZ1, FURIN, GK, GLUL, GNA13, GZMA, HBEGF, HIF1A, HIPK3, HOPX, HPS1, ICAM1, ID3, IFI44L, IFI6, IFRD1, IL1B, IL1R2, IL1RN, IL2RB, ISG15, ITGB7, KLRB1, LCK, LGALS3BP, LILRA4, LY6E, MAGED1, MAP3K8, MATK, MEF2D, MT2A, MX1, NAPG, NCR1, NCR3, NECAP1, NINJ1, NR3C2, OASL, PADI2, PCYT1A, PFKFB3, PHC2, PLK3, PLSCR1, PPM1A, PPP1R8, PRMT2IP, PRPF6, PTPN1, PTPRE, RAB27A, RAB31, RAB5A, RAP2C, RER1, RIOK3, RIT1, RNASE2, SAP30, SCCPDH, SEL1L3, SERPING1, SGK1, SLC11A1, SLC22A4, SLC6A6, SNN, SOD2, SOS2, SPIB, SPTLC2, SYT1, TAF6, TCF3, TCF7, TFEC, THBS1, TIPARP, TMEM158, TP53BP2, TRIM25, TSC22D3, TSPAN2, TUBB2A, TUBB4B, USP20, VEGFA, XAF1, ZNF148, ZNF862

Column: jech-78-12-s002.xlsx-diabetes_mRNA-Gene
Genes (87): ABCB10, ABO, ACSL1, AGMO, ANK1, ANKH, AP3S2, ARAP1, ARG1, ARL15, ATXN7, BCL2L11, CAMK2G, CCND2, CDC123, CDKAL1, CEP68, CHUK, CMIP, COBLL1, EIF2S2, ETS1, FAM234A, FTO, GIPR, GLIS3, HHEX, HLA-DOB, HMG20A, HMGA2, IGF2BP2, ITPR2, JAZF1, KCNQ1, KLHL42, LAMA1, LPP, LYPLAL1, MACF1, MBNL1, MED23, NFAT5, NFKBIL1, NOTCH2, OASL, OSBPL7, PAM, PINX1, PITPNM2, PLEKHA1, POC5, PRAG1, PRC1, PTPDC1, RAI1, RBMS1, RELN, RREB1, SAMM50, SLC9B2, SOCS2, SPHKAP, ST6GAL1, STAT3, SUGP1, TACO1, TCF7L2, THADA, TLE1, TMEM154, TMEM18, TNIK, TNKS, TP53INP1, TSC22D2, UBAP2, UBE2E2, UBE2Z, UBE3C, USP3, VEGFA, YKT6, YTHDC2, ZMIZ1, ZNF34, ZNF664, ZZEF1

Column: jech-78-12-s002.xlsx-Alzheimers_mRNA-Gene
Genes (94): ABCB9, ADAP1, AGER, AK1, ALDH6A1, AMN, ARF1, ARHGEF1, ARL3, ARMC5, ATG4D, ATXN7L3B, BHLHE41, BLOC1S3, C6orf136, CALR, CAMTA1, CARM1, CCDC149, CD36, CDC42EP4, CDK13, CFLAR, CHLSN, CHRAC1, CITED2, CNPY4, CNTROB, COL1A1, DHX29, EIF3H, ENOX2, FAM20C, FBXW7, FUT7, GALNT1, GPC2, GTSE1, HMGB2, IL12RB1, JMJD8, KIF20B, LMNA, MAPRE3, MBNL1, MRC2, MRM1, MVK, NENF, NPEPL1, NRG1, PCDH9, PCYT2, PHF19, PLCH2, PLEKHB1, PNISR, PRKAR2A, PRX, PTCRA, PWWP2B, RASAL3, RBM17, RBMS3, RIF1, RNASET2, RPP25, RUNX1, SCN2B, SEMA7A, SERGEF, SEZ6L2, SHISA4, SIGLEC8, SIN3A, SIRT5, SKAP2, SMOX, SPN, SURF2, TFR2, TFRC, TGFBR3, TMUB1, TNFRSF10C, TNK2, TNPO2, TRIM62, U2AF2, ZCCHC3, ZDHHC4, ZNF503, ZNF574, ZNF628
